Paper: PMC8161460
Source: Rummagene, which extracts columns of genes from supplementary tables. Genes are given as human symbols even where the study used another organism, and not in the table's order.

Column: ol-22-01-12820.nxml--Gene
Caption: 121 AML-related genes, including FLT3, GATA2 (28,29), MCM7 (30), PTEN (31), and RUNX1T1 (32) (**Table IV**)  Acute myeloid leukemia-related mutation genes in the exon region from son's whole-exome sequencing resultsRBM15GATA2MCM7RUNX1T1PTENFLT3
Genes (6): FLT3, PTEN, RBM15, GATA2, MCM7, RUNX1T1
